Paper: PMC13598370
Source: Rummagene, which extracts columns of genes from supplementary tables. Genes are given as human symbols even where the study used another organism, and not in the table's order.

Column: CNR2-9-e70677-s002.xlsx-ac4C_genes3-Table_S2_ac4C_related_genes
Genes (1947): SERP1, RAB20, CCT3, EBPL, XRCC1, RAB11FIP1, RBM15B, MAN2B1, CRTC2, ARPC5L, TFCP2, SSNA1, MRPL24, NOM1, ENSA, FAM120A, DNAJA3, PTDSS2, XPC, RPS19, YLPM1, CRTC3, MCM2, POLR3H, MUTYH, CARHSP1, MAP2K1, NR1H3, WIZ, IMPA2, ATAD3B, LASP1, CDV3, PDXDC1, TNFRSF12A, NBR1, NSMF, SYNPO, GNB5, NENF, E2F4, OTUD5, ULK1, HSPH1, RAB2A, ITPR3, AJUBA, PSMG4, CES2, RPUSD1, FBXL6, HNRNPL, EIF4H, GNB2, GAS1, AKAP12, FOXK2, DBNL, NAIF1, PFKL, MED15, POGK, GNAI1, LIMK1, PPP1R10, SNAP29, METTL21A, UBXN6, RAB26, PACSIN3, PNPLA2, NISCH, FUS, RHBDD3, KCTD10, PABPC4, CDYL, CACUL1, CHD4, PKP3, KATNB1, ACLY, SNX1, CREBZF, UBE2J2, CDKN1C, GPN2, CD151, ADA, MPRIP, CUEDC2, U2AF2, MRC2, CSK, NOMO3, AK4, DTNBP1, RNF121, TCF3, MAN1A1, TOMM40, FAM20C, PLEKHG3, ING1, KLC1, ZNF692, CHMP4B, AGRN, CD68, YKT6, TSPAN17, SIGMAR1, SPSB2, PBXIP1, TNFAIP1, KAZALD1, RPUSD3, GPC1, PPP1R14B, INHBE, KAT5, IFI27L1, RABL6, PLEKHH3, NUS1, SACK1H, GADD45B, ROR2, PBX2, SMOX, WRAP53, LY6E, HSD17B10, DVL1, TAF6, PLEKHJ1, MRGBP, MXD4, TRAPPC6A, GALNT6, PCF11, PPP1R35, TMEM141, TBC1D25, RFXANK, PFDN6, PHF1, MVD, BAG1, GRK6, NOL3, GCHFR, LRRC45, GALNT2, ABCA2, MARCKSL1, ITGB5, EIF4G3, DNM2, INO80B, IGF2BP2, ADIPOR1, TP53I3, TMEM109, PCSK9, ZNF385A, ECI1, SBNO2, SGSM3, SF1, GLUD1, PRMT2, CERS2, TSLIG3C, NCKAP1, SIL1, SLC2A4RG, WDR13, CFD, FLOT2, COL7A1, B4GALT7, COTL1, DIAPH1, FAM3C, PMM1, TCF25, SCYL1, RNASEH2C, CHAF1A, SETD6, UPF1, CHST13, UBALD1, SON, ZNF219, SCLY, CDH24, CC2D1B, ASPSCR1, PFAS, SPTBN2, RPA1, TMEM259, MRPL2, HOOK2, RAF1, TPBG, YIF1A, PHF23, ZNF579, CPSF1, SSBP3, ZNF282, SREBF1, STARD3, MAOB, EIF3G, PRPF19, TNIP2, NDUFS6, NUMBL, CTCF, SBF1, SRSF9, LRRC47, RILP, DIABLO, TMEM47, RNF8, TRIM41, POLR3GL, THOP1, SLC6A9, EVA1C, DENND5A, RBMX2, RNF44, FADS1, GTPBP3, LZTS2, POLRMT, CNPY4, FAM120C, NSUN2, CTSF, FGFRL1, NUP153, PYCR2, IER5L, ZFP91, GLIS2, TRIM25, PUM1, SLC25A25, FBLN1, DLG5, SUZ12, BEX1, GPATCH3, NOC4L, CNP, SYVN1, FAM168B, TEAD2, POLA2, CTSZ, HEBP1, CA9, CIRBP, SLC33A2, OBSL1, BTG1, DROSHA, SOCS3, VPS18, NTHL1, NUCKS1, ZNF428, TSC22D4, RPP25, MYBBP1A, PLOD3, SPATS2, FKBP4, ICAM5, KRT8, CCDC22, FOXL2, PTGFRN, UBAP2L, HNRNPUL1, UNC50, BCAR1, TARS2, ENKD1, ERF, GNL1, SETD7, RFX5, LAMB2, SIRT6, GPT2, C1QTNF6, FLOT1, COQ4, FHL3, CCNI, CCNY, PELP1, PCSK1, CRTAP, CCDC28B, EPHA2, ENDOG, TSSC4, PLXND1, CARD10, IER2, MFSD12, CTSD, NRARP, TRUB2, COL4A5, PICALM, BMP1, TSPYL1, AURKAIP1, RALBP1, BTBD1, UNKL, G6PD, TRMT1, WRNIP1, ILK, HK1, SNRNP25, DNAJC4, INHA, GRN, LSM7, DHRS3, SMARCA4, HGS, SMAD2, NOTCH2, HS2ST1, EEF1A2, SF3A2, TEX19, ECEL1, TKT, MAPK3, ARAF, RBM8A, PIGQ, FBXW5, SLC6A8, ESYT2, CCDC97, SARS2, PRMT6, ZBTB12, NETO2, NAT14, MAD1L1, PYCR1, PAF1, UNC93B1, SDR39U1, PPP1R7, PMEPA1, BCKDHA, CCM2, SVIL, VIM, KHSRP, R3HCC1, USP48, CSTF2T, GAS2L1, ALDH3B1, FN3K, FTSJ3, NR4A1, ZNF358, RANGAP1, CRELD2, SSH3, GGNBP2, ACSF3, RAD23A, MPND, UNC45A, ZNRF1, EXOSC3, SHMT2, SPNS1, ZNF444, YTHDF1, HRAS, PRRC2A, PDE3A, GAMT, ZNF787, FURIN, SPAG7, RTCB, TBL2, DGCR2, UPP1, GRB2, SPAG16, WDR6, ESRP2, MESP1, TRIM56, PLCG1, VAT1, SEC61A1, FZR1, SDHA, EEF1D, GPATCH8, PHKA1, DUSP1, AEBP2, ZSWIM8, VTI1B, KHNYN, CBX2, ZNF740, TGFB1, CCDC85B, TNFRSF1A, CREBL2, TM9SF3, PPIL2, GOLIM4, DDX42, HNRNPA0, RAD51, TAF10, CACNB3, BMP6, ATF4, FBXL16, FPGS, ZNF629, PNPLA6, LAMA5, CBX6, MRPL4, MLLT6, ABL1, TSLIG3A, AGBL5, MTHFSD, SCARA3, SIX5, IMP4, IGF1R, TCEA2, HOXC11, WDR18, BNIP2, MARK4, NCKAP5L, CNOT12, POLD4, NAA60, LIG1, PC, COPRS, RELA, NELFE, TSEN34, RIPK2, SLC25A10, ANKRD40, GRAMD1A, SPIRE2, EIF2AK1, PSMD3, BMP2, SUMF2, NKIRAS2, EMC10, SH3PXD2A, PAQR4, PRCC, RNASET2, GJD3, RHOT1, ESRRA, CORO1B, PPP6R1, IPO4, SYT12, NBPF1, IRF2BPL, NELFCD, RIN1, MYL6B, UBTF, RRP12, ADAM15, TAF1C, KDM2A, ASCC2, GTF2I, BAK1, PLEC, DNAJB2, WDR33, STK32C, IGSF8, URM1, MKNK2, CHMP7, ARFRP1, IDH3B, NDUFA8, MRPS34, TBC1D9B, SMOC1, ACTR1B, INTS1, CENPT, CCS, PNKP, GPR153, PLK1, STX4, SNX3, GTF2E2, NOA1, MAGEF1, MARK2, NOL7, KIF22, KIFC2, PIN1, LAMP1, TEAD4, ITPRIP, KIAA0930, MECP2, NR2F6, ACADS, FBXO7, CARM1, LDLR, ITM2C, ALKBH7, RING1, KCNQ1, BRWD3, FSCN1, NUDT1, ARPC1B, LRRC8A, DNAJB12, MARK3, EMC8, ASRGL1, LTBR, GNAS, TUBB4B, PRRC2B, POLD2, HM13, ULK3, CELF1, TOP1MT, MAPKAP1, HAUS5, B3GAT3, LARP6, SNAPC3, PHF19, DGKZ, RPS8, PTPRS, BRD9, WBP2, APOL2, BOK, KLHL21, TXNDC15, SEZ6L2, CBX8, FGFR2, AMBRA1, MRPL9, DNAAF2, ISG20, NCOR2, PEX26, MATK, UBE2I, JOSD1, COL5A1, POP7, OTUB1, WIPF1, P4HB, ACAP3, ASH1L, HINT2, ACBD4, ANXA6, VCL, TPI1, GRIPAP1, MDC1, KIF3B, KLHDC4, TMEM164, NELFB, NOP14, WDR46, PRMT1, THAP4, HDAC5, NOL12, MB, HDAC7, RHOQ, SZRD1, PTPN12, NACC1, NDUFV1, RCN3, FADD, MAF1, HES4, VPS4A, HUWE1, ARHGEF1, IRF2BP1, HDAC6, MCAT, CEBPB, DACT2, ZBTB7A, FUOM, FBXO46, SRRM2, VPS72, NME3, PLXNB2, PAK4, ADCY6, PCGF6, YY1, ZNF593, NR1H2, TUBG1, TAB1, MEF2D, PWWP2B, ARPC5, TXNRD2, SDC1, SLC16A3, C1RL, QTRT1, RGL2, ZMYND19, NPEPL1, PDIA5, PTGS1, ZFAND3, MAFG, C1R, TPRA1, SYNCRIP, IFRD2, GMPPA, PITPNM1, SLC39A1, APEX1, PSMD2, GNB1, SPG7, XAB2, SMARCC1, CKAP4, DDX41, GORASP2, PGRMC2, GHDC, MBD1, SCRIB, BYSL, SLC35A2, RNF31, PRRC2C, UBE4B, PDE2A, CPSF6, RBM12, HACL2, JARID2, NOP2, EHD4, PKN1, ADRA2C, LONP1, AFAP1, PARP10, SRSF4, MYPN, SPC24, KXD1, DOLK, AVEN, UBXN11, PALM, DNMT3A, NRBP2, MIS18A, DDX11, TBC1D22A, IER5, CDR2, TFE3, MISP, PEX10, NPDC1, CPSF7, KAT2A, NUCLEOLIN, FASN, SFSWAP, GTF2F1, PKMYT1, HNRNPAB, WDR4, HNRNPUL2, USP21, JUND, SLC2A11, CAAP1, TYRO3, XPO7, PI4KB, TRIM26, LMF2, NPNT, ERMP1, NR2F1, TCOF1, RHOBTB3, PKIG, CERCAM, TYK2, FAM174A, ARRDC1, COL9A3, RRS1, SLC43A2, AP1B1, SLC39A13, ILF3, PCED1A, TERF2, NFE2L1, UBA5, RUVBL2, PREB, NEK9, LSM14A, MACROD1, GTPBP1, AP5Z1, PPP1CC, BCL9L, AP3D1, QDPR, MLLT1, AKAP1, HEXIM1, CRIP2, LARS2, SAP30L, VEGFA, DCXR, ACTN4, HNRNPR, GSK3A, CCDC9, RCCD1, FBXL19, AIFM2, CLPB, GLE1, ALCAM, MINK1, MAN2C1, ABCA7, ZNF768, RPS6KA4, SDF4, CTDSP2, NLGN2, FOXO4, CSNK1G2, STAT6, PUS1, DHX16, GIPC1, NKD2, RUSC1, CYC1, DMAP1, THRA, RBM38, GATAD2A, TRIM47, RHOD, COL15A1, KDM1A, LMAN2L, EXOC7, SEC63, MKRN1, SHKBP1, WDR5, SH2B1, LMAN2, TRIP10, PPP1R16A, E4F1, EVL, CASP14, CMAS, PMPCA, RUSC2, NDFIP2, STK11IP, RANBP1, CD99, CDT1, THOC6, RHOBTB2, RBCK1, VARS2, POLR1A, ISG15, HCFC1, ABHD14B, FAM3A, TAOK2, MTG2, DUSP9, RAB12, HSPBP1, OGFR, CTDNEP1, PPP1CA, ZNF668, KPNA4, HLA-C, FAM199X, RARG, CHTOP, AQP3, PACS1, FKBP5, MARVELD1, AP1S1, IDH2, THTPA, AHCYL1, ANKRD52, NTMT1, PPM1F, SLC41A3, OPLAH, SF3B2, OSBP2, PPP1R15A, OGFOD3, PTRH1, TRMT2A, ARF3, ZNF48, RBBP6, PODXL2, YBEY, ZYX, NMRAL1, PARP1, SDF2L1, BCL3, TRIM28, STXBP1, G6PC3, PPP5C, UCK1, SRXN1, GRAMD4, EHMT1, RTF1, CIB1, NAB2, ABHD8, TTC7A, STXBP2, PDCD11, SKIC2, QPRT, INF2, MORC2, ANKRD9, SORBS3, IL4R, CCDC51, PPP1R9B, PIM3, CPSF4, SERPINH1, DECR2, VAPA, WWC1, MAPKAPK3, NFKB2, UBA1, DHX34, CAPG, GIGYF1, AGPS, CNOT6, PLCB3, RPL36, BAX, PPL, TK1, HMGXB3, SYDE1, RPS9, PEX16, BHLHE40, DEXI, ZFP36L1, TTLL12, HSP90B1, RMI2, NAGK, RRP7A, ATP13A1, EIF2B4, AKT1, VHL, MBOAT7, SAV1, TMEM59, AKAP8L, NFATC2IP, NDOR1, RHPN1, ALDH2, PIP4K2B, MOV10, COG4, MCM8, ZC3H7B, TERF2IP, MTA1, EML2, MDFIC, ELL2, SNX17, TUT1, CDIPT, IL17RC, SAFB2, STC2, TNNT1, JOSD2, GALNT7, MAP4K5, WLS, PPP1R13L, SHARPIN, STRBP, MAP2K7, THAP11, CNTROB, LRP10, KLF16, LGR4, SQSTM1, NSFL1C, ARHGEF2, OXLD1, SMCO4, GLYR1, DENND1A, MCM5, FRAT2, P2RX5, SELENBP1, PCGF2, KDELR1, NECAB3, HEBP2, CHST12, SLC1A5, WAC, TIMM44, MCF2L, UBE2M, EFNA3, COQ9, ERLIN1, DCTN2, XPO1, FLYWCH2, ECE1, ZNF580, KRT7, APEH, VAV2, B3GNT9, BOP1, ATXN7L3, AGPAT1, JDP2, ATG9A, CLINT1, SLC39A7, GSN, PVRIG, SART3, LTBP3, PYGO2, METTL9, RRP1, GNAI2, MLEC, TUSC1, CHCHD6, PSMC3IP, HMG20B, PLEKHA3, B3GALT6, AKIP1, MAP2K2, YIPF3, EPAS1, SLC3A2, CLASRP, UBE2K, PHC2, SCAMP3, LRP5, CHPF2, TMEM158, CUL7, NUDT9, PODXL, MXRA7, RAB35, YAP1, BABAM1, HPS6, SUPT6H, DUS1L, AMDHD2, ZCCHC3, LAPTM4B, SENP6, RBFA, SLC75A1, TYMP, MVB12A, CIZ1, RMND5A, SLX9, PXDC1, MAP7, STUB1, UBE2D2, ZBTB4, CD320, STX10, ARRB2, CXCL16, HDAC1, SART1, CLK3, ACTR3, HNRNPM, FARP1, STAT5B, HNRNPA1, DRAP1, EEFSEC, NHSL3, NPTX1, FADS2, CHMP1A, PRR13, GIT1, NACC2, SSBP4, SLC30A5, PFKP, CAPZB, TOP2B, FBXW4, RALY, RAB5A, ODC1, KHDRBS1, HES7, NANS, LENG9, AGPAT2, CARS2, ADAM10, ZNF205, EHD1, NELFA, CDC34, BAG3, PPP2CB, GAA, EPPK1, SACK1A, HNRNPA2B1, EHMT2, FANCE, WDR41, ITGA5, SEPHS1, FDXR, CC2D1A, SAMD11, MBD3, C5AR2, SDHAF1, HLA-A, ERI3, ZBED1, VAMP2, MIDN, NME4, PANK2, ASH2L, PSMC3, GPR108, NAGLU, UBE2H, TRIB3, RNF149, MRPL23, POR, RAB5C, EVA1B, WHR1, TEAD3, HAGHL, PTPN11, FBN2, IPO8, RXRB, NDUFB7, ENTREP3, RHOB, DDRGK1, R3HDM2, STARD7, SURF1, SFN, UTP3, TBCD, RHOT2, DDIT4, ACAA1, CDC16, GYS1, SOX4, PAIP1, LYSMD1, NUDT4, ASIC1, MED29, CNPY2, CDCA4, GDI1, XPOT, RANBP3, UPF2, PTGES2, EPS8L2, UPF3A, WWOX, COPS6, CCDC137, MGMT, DVL3, PHYHIP, LY6K, ANKS6, CHTF18, MRPL37, HCFC1R1, PRKCSH, DHX36, SMARCD1, PICK1, SIPA1, TSC22D3, IKBKG, ITM2B, MAPK9, SF3B4, VEGFB, FBXO2, TCIRG1, ATAD3A, TTC19, MYC, EDF1, TELO2, XPO6, CCHCR1, FN3KRP, PIP5K1A, GMCL1, MZT2B, ALDH16A1, AHSA1, ERBB2, SLC35H1, HOMER3, TM9SF1, IGHMBP2, PINK1, GSPT1, COPA, NUBP1, FERMT2, TMEM132A, YWHAB, BRD4, MUS81, NT5C, CSRP1, CTDSP1, ARHGDIA, QSOX1, ARRB1, MRI1, AXIN1, CAPN10, SHC1, MGAT1, FAM50A, AP2A1, OGG1, SCAP, UTP18, JAG2, EGLN3, PLCD3, ALYREF, DDR1, HAGH, IRAK1, CAPNS1, AHNAK, TOB2, PPP2R5A, MRPL41, NCKIPSD, KLC2, NSUN5, DNASE1L1, ZGPAT, TRIM8, TPGS1, GATA2, CYBA, PPP1R37, LDOC1, TMED9, TRMT6, SMDT1, BCL7B, SNRPB, EIF2B2, INPPL1, KLF13, METRN, TMED1, TTYH3, SUV39H1, PRKAR1B, MED25, HECTD3, TSR3, ACADVL, LOXL2, LARP1, KDM5C, MVP, SLC12A4, AMPD2, MYO10, PTPRF, STRN4, NCLN, SLC25A23, WDR74, MTCH1, EGLN2, CDK5RAP3, INTS3, TMEM160, LMNA, HMOX2, APLP1, ZNF76, YBX3, KIFC3, PAWR, ZBTB22, ZNF362, SUPT5H, USF2, ANAPC7, AGFG2, GFER, PDLIM7, NUCB1, B4GALT2, ZFYVE27, SRD5A1, TRMT61A, CITED2, PCBP1, FAM89B, TP53I13, CMBL, SNTB1, ETFB, TCEA1, RXRA, DCTN3, SCRN2, DHODH, SOX12, MED17, IFI27L2, WEE1, EMC4, TFAP2A, NFKBIB, AEN, CLN6, SGTA, COLGALT1, CHD2, CAMLG, NXPH4, CD99L2, SLC6A6, ARIH1, SRRT, GATAD1, EIF4B, P4HA3, ZNF524, LEMD2, MRPL28, DNPH1, RAB21, PKN3, MRM1, GTF3C5, CCNF, KLC4, YIPF2, CNNM3, TSR2, BTF3, CRIP1, PCOLCE, PFKM, RMND5B, PTBP1, MON1B, LHPP, BCAM, UBFD1, CCDC107, NFIC, ST14, ARMC6, STK24, ERP29, DUS3L, ARMC10, CMIP, FLNA, CCND3, EMC7, NPEPPS, CCDC106, MSLN, BRPF1, MED11, MTDH, ANAPC2, HDDC3, ZNF598, SGPP1, TRAF2, RNF10, GTF3C4, SURF2, ITPRIPL2, PHF21A, KRT10, NUDC, PVR, MOGS, SCAF11, ARGLU1, CAPN2, HSD17B8, YWHAQ, UCK2, PTPN18, OTUD7B, NUDT14, MEA1, GLRX5, HSPB7, GRHPR, IRF3, PLEKHM2, EHD2, ASPH, EPHB4, AKAP8, HDGF, INCENP, STEAP3, CLUH, ZMAT2, ID1, REXO4, USP5, RAP1GAP2, CXXC1, THRAP3, MIIP, SND1, PXDN, TEX264, HK2, GMPPB, SLC4A2, ADCK5, TAP2, RECQL4, RILPL2, FLNB, ARIH2, ANXA11, HLA-E, CTXN1, USP9X, RAB11B, LENG8, STRAP, AKT2, KIF1C, BRD2, ATN1, TONSL, PGD, GALK1, EPS15L1, ARID1A, ZNF511, WASF2, QSOX2, NARS2, CCNG2, ENO3, TOM1, TRIM27, CITED4, UBALD2, SLC25A28, RNF26, KLF5, RRBP1, GOLM1, TMUB2, RAD23B, REPIN1, SMARCC2, HYAL2, UBAC1, PPP1R12C, ARL5A, SDSL, NLE1, COMMD5, TMEM65, NUPR1, PAPOLA, KDM4A, GNG11, ARL2, FKBP10, E2F1, NDUFB8, MPZL1, AVPI1, CYB5R3, ZNHIT6, CNOT11, STAU1, RNF5, GGA1, MAP2K5, RPTOR, L1CAM, OCIAD2, DGAT1, TIMELESS, DNASE2, NOC2L, SLC25A11, TMUB1, VASP, SRF, CUEDC1, SH3BP5L, DR1, JUP, EID1, DEAF1, MRFAP1, VASN, EXOSC4, OSBP, RHEB, AGAP3, URGCP, FLII, MRPS26, MRPL46, RDH10, CLPTM1, ISOC2, GAR1, PPP1R18, CTBP1, GTPBP6, HPDL, GTF2IRD1, BIN1, RNF25, ACIN1, SH3KBP1, MANF, CFL1, TLN1, NIPSNAP1, PTOV1, DCAF8, DGCR6L, KAT8, DMPK, CDC73, CCDC71L, LRP11, FBL, COPE, PLD3, PQBP1, CBLL1, PKP4, WSB2, UBQLN1, TFAP4, OSBPL5, FBXO31, UGDH, INPP5J, LRFN4, LDB1, KANK2, TNPO2, GLG1, DSP, WDR1, ZBTB7B, FMR1, TOMM20, KIFC1, P4HTM, CDK10, ALPI, BAG6, OGFOD2, TSEN54, TMEM129, LSM4, CRK, WBP11, ENAH, GRWD1, PPP4C, TMCO6, USF1, GPR37, SH3GLB2, RILPL1, NAT9, SH3BP5, TRIOBP, RAP1A, SNCG, PSMB6, USH1C, ZFYVE19, SCAF1, B4GALNT4, RCC2, VGLL4, HDLBP, CASC3, SAP30BP, RNF220, MRPL49, SLC25A1, DUSP12, AATF, RBM10, ALDOA, ARL4D, ADRM1, UBE2S, LUC7L, CD2BP2, MAP7D1, IFI6, PHLDA3, ARNT, POLG, ASXL1, SAFB, DHX38, TRADD, PROSER2, MAP3K10, GOLPH3, TAPBP, DNMT1, CAPN1, MPHOSPH8, ASL, STX16, MCM7, TJAP1, TSPYL2, CDKN1B, SMARCA2, MLF2, CNOT3, ARHGAP17, AKT1S1, CANT1, ATXN2L, R3HDM4, MPST, PPP1R11, ANP32B, CCNL2, BAHD1, FANCG, PHGDH, SNRNP70, FBXL3, GCLC, ATP2A2, COL5A2, JUNB, FRA10AC1, LAMB1, CKB, MSI2, MYO1C, PNKD, ALKBH2, BAZ1B, ABCF3, PRNP, WNT10B, MSRB2, PRPF6, CHD3, QKI, PGAM5, GTF2H4, ARMCX6, SLBP, EED, RAB17, NADK, BRMS1, ARAP1, FARSA, HYOU1, NPR1, DNAJB1, ADARB1, DAZAP1, PAGR1, POLL, CPNE7, PITPNA, NPLOC4, DAPK3, SYMPK, SLC12A7, MEN1, UBTD2, RAB22A, MANBAL, RARA, MTA2, PPM1G, DCTN1, EIF4G1, SLC10A3, TRIM65, PIK3R2, SUN2, CLCN7, CSNK1D, RAB24, PHRF1, FNTA, ZFPL1, XBP1, USB1, GTPBP2, ST3GAL4, RCC1, RPS6KB2, CLU, SENP3, SEC14L1, GABARAPL1, GGA2, SRRM1, SAC3D1, ATRAID, CCNK, CEP170B, RAVER1, EEF2, AP2M1, ARL8A, MAN1B1, PDCD4, LRP8, KDM3B, GSTZ1, UST, STK25, RAB40C, ARFGAP1, YTHDC1, LGALS3BP, TRPC4AP, PACSIN2, SIX2, SUGP2, BLOC1S4, TMEM203, IRF2BP2, DVL2, MBD2, SLC25A6, CHID1, FBRS, KCNAB2, LAGE3, HEMK1, SLC7A5, EID2, PAFAH1B1, GPKOW, FAM219B, SREBF2, EPN1, GADD45GIP1, LRRC59, PXN, CDK9, SNN, GUSB, XRCC3, DHX37, BAD, SPSB3, GTF3C1, PITX1, MAP3K11, MFN2, NFS1, SIN3A, PDLIM2, UBL4A, SF3A1, CDC42EP1, GPSM2, BAP1, FXR2, PLIN3, ITGA3, AIFM1, ORMDL3, TIMM13, ZNF503, PSME3, CBFB, POLR3D, CENPB, KCTD15, ANKRD11, LRPAP1, ACSF2, PKDCC, TUFM, MBD6, RAI1, PRR14, VPS51, ZDHHC24, DNTTIP1, EML3, PUF60, RBM6, PCSK7, NEURL4, PTEN, KEAP1, PWP2, SIGIRR, BSG, YBX1, HNRNPC, IRX3, PPRC1, MED4, PITHD1, ASMTL, FUBP3, GSE1, PSMC5, UBE2G1, HMGA1, YWHAH, METRNL, NOP9, THEM6, EGFL7, SLC44A2, CHERP, MORF4L1, ZC3H13, TXLNA, TMEM184B, CDKN2A, NCAPH2, TRIM11, TSPAN4, TRAF7, POLD1, SIRT1, IGFBP4, BBC3, SNF8, MZT2A, GPANK1, INO80C, BRAT1, SLC29A2, CREB3, TOR3A, ZDHHC16, FASTK, ADCY3, PSMG1, HSCB, POLR2A, TP53I11, MPDU1, NT5DC2, SPRYD3, POLE, PRSS21, MAZ, HNRNPD, KRI1, RETSAT, CHPF, SNRNP35, RUFY1, AGAP1, ATF5, STX5, PEX5, CRIM1, FAM43A, CDK16, BCAT2, CLK2, GSK3B, PRPF31, CDC42EP4, TRIP6, RBM42, MXD3, DAP, ARMCX3, RNF166, RNH1, MAU2, NHERF1, POLR3E, UBQLN4, STX6

Column: CNR2-9-e70677-s004.xlsx-Table_S3-Table_S3_DEGs_between_high_ac4C_cluster_and_high_ac4C_cluster
Genes (850): RAMP2, ADAMTS1, SLAMF8, LTBP1, VSIR, COL15A1, GLI2, TGFB3, ADAMTS14, MRAS, ADARB1, DACH1, SFRP4, SPP1, CTSK, TXNDC9, BOC, KIAA1755, ISYNA1, MIS18BP1, LTBP3, KLF2, AMOTL1, ENO2, NCF2, ZNF521, CLEC11A, NDN, PODNL1, MXRA8, COL8A1, CST2, SNAI1, CBR4, SLC22A17, FOXC1, C3, LYRM7, PER1, RBPMS2, BCKDHB, PBK, SELENOI, HMGCS1, P3H3, SPHK1, A4GALT, COL10A1, HELLS, CHST11, CDHR1, KCNE4, CCDC102A, OLFM4, GUCY2C, LEFTY1, ANKRD22, TYMP, NAT2, PLAU, STX19, TUBB6, ALOX5AP, TAF13, HLA-DQA1, PPP1R14D, DKK3, AGK, THBS4, TWIST1, MRAP2, NCAPG, MMP11, SLC35F5, CMTM3, AHDC1, NHERF2, TTK, SYNM, CD276, UBTD1, ITGBL1, SPINK1, HOMER3, DNM1, MFAP2, C4BPA, SLC4A11, BCAM, FNDC4, SIGLEC1, ARL14, CCDC14, OSMR, GAS1, FBLN1, SCARF2, GJA4, IER5L, INAFM1, COL6A3, PARPBP, ADAMTS2, RASA3, CXCL14, MEIS3, PLAC9, PML, SUSD2, CTXN1, CASP6, SRSF6, MEGF6, SPOCK1, GMFB, NGLY1, AXDND1, FXYD6, AHNAK2, ACP5, PTGER3, TIMP2, FKBP10, LBH, TUBA1A, HTR2B, CXCR4, VCAN, ADAMTS10, RARA, DDC, NEXN, PACSIN3, VWA1, RETNLB, IFT74, AQP1, C1QA, CD14, PNMA1, TPM2, COL1A2, LAPTM5, KRCC1, JCAD, NAMPT, COL3A1, ACTA2, LYL1, COL11A1, TMEM204, USP1, ACKR1, NOX4, TCAIM, PRRX2, JCHAIN, APOE, CASQ2, FNDC1, L1TD1, HSPB1, RIPOR1, SGO2, ZSWIM4, RGMA, BMP1, FES, HCFC1R1, LAYN, MN1, HSPB6, TSPAN4, COL7A1, CD109, FIBIN, SCOC, ABLIM3, CHST12, CEACAM7, TMEM132A, FSCN1, FGF7, ZCCHC24, ATN1, CALB2, RFC3, TIE1, CDKN1C, ITGB2, COMMD8, SPC25, ADAMTS7, KIF11, NNMT, SH3BGRL2, PLTP, KIF26B, CHRDL2, FBLN5, NTNG2, SLC15A3, MSLN, CRABP2, MEIS2, FAM20C, NOX1, SLC40A1, SLC26A2, YEATS4, SPI1, CFTR, CAVIN1, PCOLCE, PRELP, HNF4G, ISM1, DUOXA2, TBC1D31, TNFSF12, LOXL2, PDLIM7, LIMS2, HSD17B6, VMO1, STK26, COPZ2, PRDM6, PPP1R18, SRPX, MFGE8, PLCB4, NIPAL1, TSPAN6, ARL4C, MEIS1, PMP22, GPR160, IFI6, KRAS, EPYC, C7, HSDL2, APOBEC1, CDH17, HLA-DQB1, NUDT12, IL4I1, SMARCD3, MGST1, LGALS1, MPP7, TIMP3, LUM, TMEM38B, SYNPO, TSPAN9, DBN1, PIGR, UCHL1, FSTL1, BOK, PIGK, PDLIM4, CCDC80, AKR1B10, PLPP4, NUAK1, PPA2, SYNPO2, COL5A2, ESAM, SECTM1, FN1, GPNMB, CLRN3, C1QC, PLXND1, CFH, GLIS2, SNRPB2, RAB3IP, FAM111B, LRRC25, MAP7D1, SLC35A3, MUC5B, LAMA5, CDS1, TENM4, SLC2A6, VWF, KRT20, SLC24A3, CNTNAP1, SERPINE1, HMGCS2, GINS1, TRPV2, INIP, MRGPRF, ARHGEF17, SAMD13, EHF, GREM1, CLCA1, GLCE, KRT17, APLNR, FABP1, NKG7, HSD17B12, VAMP5, ABCA3, LTBP2, BCL2L15, MS4A12, TWIST2, PDLIM3, VIM, PRRX1, CSDC2, GYPC, UNC5B, PILRA, PLAUR, UGT2A3, CHEK1, FHL1, HSD17B14, POSTN, PLN, COL16A1, TBXA2R, MYH10, CDCA7, NCS1, MAB21L2, HES4, TGFB1I1, SERPING1, ITGA5, SATB2, CD163, SLC30A6, ZNF532, TCEA2, RGS19, CHI3L1, FGFR1, CASP5, HTRA3, TSPAN12, TNS1, CLIC3, FOXS1, POPDC2, ISLR, SPARCL1, OBSL1, CCL2, IRS1, AEBP1, TMEM267, LSM5, HMMR, GPC1, PCCA, PTGDS, CTHRC1, PLEKHO1, CDC42SE2, MAD2L1, FCER1G, TYROBP, CFD, MEDAG, STK38L, CDC42, HLA-DPB1, NEK2, SIPA1, STON1, CST1, TMEM45A, THBS2, CSF1R, ARFIP1, WTIP, RAB31, HSPB8, PEX13, B3GNT5, EMILIN1, SELENOM, COXFA4L2, C1QB, ZNF467, CLMP, SPON1, INMT, MBTD1, COL5A3, TRIM2, ROR2, ECM1, CYBRD1, SNCG, RASEF, VAV3, BASP1, HSPB7, SHANK3, HTRA1, DNA2, ZNF385A, SOX8, TMEM121, OSCAR, ST6GALNAC1, SSC5D, ANGPTL2, TMEM200B, PSMD6, APOC1, MYH11, ADAM12, CAVIN3, EFS, HLX, HOXC6, SEMA4C, CTIF, NID2, VPS50, IGFBP6, COL6A1, MATN3, APIP, GFPT2, CENPK, CLIP3, SH2D3C, SORCS2, MAFB, QRSL1, COX7A1, GADD45B, SYDE1, PM20D2, PLPP7, NAB2, NRTN, PLEC, PLEKHO2, NPR3, EGR2, LRRC32, FAR2, CCL20, SHISA4, PDLIM2, INHBA, ITGA7, TINAG, STARD4, SULF1, LSP1, PPP1R14A, COL14A1, ZYX, F13A1, TREM1, SPAG1, RHOJ, ZFPM2, MDFI, ECT2, PHLDA3, FZD8, IGFBP3, FLNA, LAMP5, COMP, THBD, NOS3, KLK10, PDGFRB, POC1B, ARHGAP23, DPT, PLPPR2, SLC12A2, NTM, VIP, LOX, GLI1, EVC, TADA1, DDAH1, NDC1, KCNH2, LOXL1, TFB2M, FLNC, ITGA11, COL12A1, IGFBP4, SLIT2, ITLN1, RAB34, NUP54, MIER3, SLC11A1, LDOC1, GK, HSPG2, CYS1, CDR2L, CILP, SERPINF1, CCNC, TGFB1, MYL9, ACTG2, ACE2, AOC3, CD248, VAT1, POF1B, NCKAP5L, ABHD8, OLFML2B, COL6A2, DAPK3, PHF6, CSPG4, CHRDL1, LRRC15, GPR176, SYNC, FABP4, OLR1, MYB, SLC16A3, CD24, SLC26A3, MECOM, MSC, PTPRU, VASH1, FPGT, ATP10B, EGFL7, KRT16, MT2A, TREM2, C1S, HSD11B1, EVA1B, ZNF469, SNAI2, SLC2A3, PRKAA1, CCL18, EFEMP1, EFEMP2, RAMP1, LRRC19, ENG, CCNE2, DEPDC1, ETNK1, NFATC4, IRF7, CDH11, ADD3, CDK1, MZT1, PLS1, HS3ST3A1, CMTM6, CEP55, MFAP4, FAP, RSPO3, TPSAB1, A1CF, MGP, FHL3, AGR3, CBX6, FRMD6, PLD3, CHAC2, MXRA5, NFKB2, AMMECR1, HCST, TNFAIP6, DDR2, TNFRSF4, RHOD, KANK3, ICAM1, ISG15, FERMT2, GEN1, GPSM1, COL4A2, HOOK1, DKK2, GRP, CTSD, GAS2L3, MYRIP, GPX3, HIC1, PODN, NUF2, CALHM2, HHIPL1, RTL8C, CTSZ, LMOD1, PRELID3B, PKN1, PDGFB, TRO, PACS1, GIPC2, TNPO1, PLAT, GNAI2, PPP1R14C, ANGPTL4, KIFC3, PUS7L, COL5A1, SLC39A8, TMEM119, COL1A1, MND1, PLVAP, SPARC, HEATR3, EMP3, DEPDC1B, GALNT3, MMP14, THY1, LAMB2, HAPLN3, COL18A1, HMCN1, CHPF, MMP9, G0S2, CD46, BST2, P3H1, CRIP2, SMIM31, ITGAX, COLEC12, C1QTNF6, IFFO1, SFRP2, PRKACB, EPB41L4B, NUMBL, DES, LRRC31, PTBP3, TTPA, ADGRD1, GEM, FKBP8, ADGRA2, FZD2, RPE, LHFPL6, CERCAM, CDH2, FSTL3, CYB5R3, UBE3D, MEP1A, CMPK1, SPOCD1, TIMP1, RARRES2, PXDN, JAG2, HK3, AGRN, ARSI, ARHGEF25, SYNDIG1, AXL, RAD51AP1, DCN, FAR1, TOP2A, BGN, C5AR1, MFAP5, IGFBP7, SLC12A4, MMP2, TBL1XR1, CYCS, RGS2, APBB1, CSF1, GAS7, GFPT1, CCL28, SULT1B1, VASN, ISG20, LMF2, HSPA12B, EIF2S2, EIF1AX, CALD1, FAM20A, CCL21, RFTN1, TMPO, MEOX2, DBF4, UBE2QL1, SERPINH1, TNC, LCN2, NAT1, IGFBP5, PDPN, SLC39A13, METRN, SOX18, SCARA3, SEMA6B, C1R, DPH6, GGH, PAWR, FBLN2, CDKN2A, LRIF1, TRPV4, RCN3, MSMO1, APOD, CCNA2, CHRNA3, QPCT, L1CAM, SELENBP1, LTBP4, RETREG1, FADS2, CLCA4, VEGFB, TNFAIP2, LY6E, CPXM1, COL8A2, CORIN, CLDN5, EIF2S3, AXIN2, FIGNL1, TC2N, CLEC14A, TAGLN, OGN, PDGFRL, HPRT1, RUBCNL, ANTXR1, TMED5, ADAM8, CRYAB, FAM167B, AKAP12, DPYSL3, SCYL2, CTSL, MARCO, ASPN, SRPK1, CACNA1H, ZCCHC10, NAP1L3, HSPB2, VEGFC, PCGF2, PSAT1, RAB3IL1, CCL19, XK, ABCD3, RNFT1, LRPPRC, DEFA6, TPD52, SHISA2, CD37, CTSF, CNN1, FAM110B, AVL9, GGT5, FBN1, TNS2, ZBTB47, PTPRD, NOTCH3, HEPACAM2, USP53, CAPZA2, NKX3-2, IGSF21, TRUB1, SLC16A9, SPON2, NLGN2, MRC2, EHD2, MSN, CYGB, GPR68, CHST3, DUOX2, ELN, RRAD, SLC35D1, NXPE4, VSIG4, PTGIS, CLU, CXADR, LYPLA1, TFAM, BRIP1, THBS1, PALM, NEBL

Column: CNR2-9-e70677-s010.xlsx-multicox-Table_S4_The_gene_model_constituting_ac4C_score
Genes (31): TCEA2, NCKAP5L, NUMBL, IER5L, VIM, CERCAM, ATN1, BMP1, MSLN, CTSF, SLC12A4, COL15A1, ISG20, FKBP10, C1QTNF6, LOXL2, ZYX, FERMT2, ITGA5, GPC1, ROR2, CFD, PKN1, AKAP12, CTSD, SCARA3, PCOLCE, TYMP, PACS1, PLEC, GAS1

Column: CNR2-9-e70677-s006.xlsx-READ_TMB统计table-Unnamed_1
Genes (252): NALCN, ADGRB3, ADAMTS12, EYS, DSEL, DPP10, FLG, ASH1L, AKAP9, ADGRG4, DCLK1, SAMD9L, KIF1A, GPR158, MYOM2, USH2A, COL12A1, PKHD1, FMN2, EPHB1, CPNE4, PCDH19, ARPP21, ZNF99, SMAD4, NBEA, ADAMTS16, DNAH17, GABBR2, EP400, TNR, TCF7L2, DNAH10, TP53, PCBP1, SYNE1, VCAN, AKAP6, ADGRL3, TAF1L, LRRK2, FAM47A, RYR3, PCLO, TTN, MUC17, UTRN, DNAH5, LRP2, TG, DNAH11, PUM1, PXDNL, ABCA8, ERBB4, SORCS1, POTEE, MYO3A, DYNC1H1, INSYN2B, NOS1, DYNC2H1, TLR8, PCDH9, MAP2, IGSF1, ZFPM2, CENPF, CREBBP, TRPS1, ADGRV1, PEG3, ATRX, TENM1, TMEM132D, LRRC4C, ADAMTS20, DNAH3, RYR1, FBN3, RASGRF2, AMER1, PCDHGB7, CARD11, ADARB2, DNAI1, ZFHX4, PCDH15, KLHL23, ZNF716, RUNX1T1, BLTP1, CRB1, DCC, TENM3, ZNF521, PCDHGA8, GABRA5, EFCAB6, MUC5B, ZNF469, CEP170, FAT3, OTOGL, PCDHA12, PTPRM, PXDN, CNTNAP5, SYNE2, LRP6, RB1CC1, FRMPD1, MUC4, DNAH7, KMT2D, TRRAP, CDH23, NAV3, RBBP6, BRCA2, COL6A5, PCDHA9, ABCA13, BCL9L, RIMS1, KCNH5, ANK3, SULF1, CMYA5, ROCK1, TEX15, KRAS, PKD1L1, DCP2, APC, ANK2, SYCP1, MAP3K21, OBSCN, MAP2K4, UNC13C, NBAS, UNC80, FBN1, EPHA5, NRAS, HDC, TNRC6A, GRIA2, COL6A3, GLI3, SYT10, KCNH7, PLEKHG4B, AUTS2, PREX2, PCDH11X, SMARCA1, ROBO1, SPATA31E1, AHNAK2, RYR2, PCDHB13, MUC16, AHNAK, NEB, APOB, NCAM2, SORCS3, ZEB2, TET1, CDH8, CSMD3, PDZD2, ADAMTS18, CSMD1, HK3, BCL9, DMD, CYLC1, PTPRC, HRNR, RGS22, ATP10A, LAMB1, PTPRQ, SNTG2, DNAH8, MACF1, DAAM2, GRIN2A, SCN11A, DCHS2, DOCK4, TECTA, FBXW7, PHF14, SCN7A, ASTN1, SLITRK5, CDH9, DYSF, RNF213, ATM, DST, LPA, TENM2, DUOX1, HECTD4, ROBO2, PCDHA6, FREM2, WDFY3, CACNA1E, KCNH8, XIRP2, USP34, SLITRK1, ROS1, FNDC1, TMEM168, CMKLR1, HYDIN, DNAH2, HMCN1, PCDHA13, LAMA5, SALL1, ABCA10, ALMS1, TENM4, RP1, HIVEP2, FAT4, ZSCAN20, CPAMD8, NINL, ZNF804B, SPTA1, LRP1B, PIK3CA, MXRA5, RELN, BOD1L1, ZNF638, PITRM1, SDK1, PTPRZ1, SACS, SOX9, EML6, PCDHGB3
